Source: Rummagene, which extracts columns of genes from supplementary tables. Genes are given as human symbols even where the study used another organism, and not in the table's order.

Genes (14): CD22 EDNRB EGFR ERBB2 FOLH1 GDNF GFRA1 MET MUC16 SLC39A6 SLC44A4 STEAP1 TNFRSF10B TNFRSF8
Column: 10928_2025_Article_9978.nxml-Table_2-References_year_or_ADC_name

Paper: PMC12053227
